Paper: PMC4231767
Source: Rummagene, which extracts columns of genes from supplementary tables. Genes are given as human symbols even where the study used another organism, and not in the table's order.

Column: supp_gku911_nar-02200-x-2014-File008.pdf-3-Gene_name
Caption: SUPPLEMENTARY DATA
Genes (57): AAAS, AAMP, AAR2, AARS1, AARS2, ABCD3, ABCE1, ABCF2, ABCF3, ABI1, ACACB, ACAD11, ACADM, ACOT9, ACSL3, ADAR, ADSL, ADSS2, AFG3L2, AGK, AGPAT5, AGPS, AHNAK, AHSA1, AKAP1, AKAP8, AKAP8L, ALDH1B1, AMPD2, ANXA1, APMAP, APOB, ARG1, ARHGEF2, ARMC6, ASNS, ATAD3B, ATP13A1, ATP1A1, ATP6V1H, ATR, ATXN10, BAZ1B, BCCIP, BCKDHA, BTAF1, BYSL, CALML3, CALML5, CALU, CAND2, CAPN2, CASP14, CBS, CCDC47, DCPH1, RTCB

Column: supp_gku911_nar-02200-x-2014-File008.pdf-3-Gene_name_1
Caption: SUPPLEMENTARY DATA
Genes (49): CDC42EP1, CDIPT, CEBPZ, CEPT1, CHD1L, CLPX, CNOT1, COG5, COQ6, CP, CPSF2, CPSF3, CRTAP, CSTA, CTNNBL1, CTNND1, CTPS1, CTSD, CUL4A, CUL5, DDI1, DDOST, DDX10, DDX20, DDX23, DDX47, DDX54, DDX56, DHCR7, DHX30, DIS3, DKC1, DLAT, DLST, DMAP1, DMD, DNAJB12, DNAJC11, DNAJC7, DNM1L, DNM2, DSC1, DTNA, DUS3L, DUSP9, DYNC1LI1, DYNC1LI2, DYNC2H1, EARS2

Column: supp_gku911_nar-02200-x-2014-File008.pdf-4-ECM29_KIAA0368
Caption: SUPPLEMENTARY DATA
Genes (58): DNAAF5, EHD4, EIF2B3, EIF2B4, EIF2B5, EIF4G2, ERAL1, ESYT2, EXOC1, EXOC4, FABP5, FAM120A, FANCI, FAR1, FARSA, FDFT1, FDXR, FHDC1, FHOD1, FKBP8, FN1, FOXK1, FTSJ3, FXR1, GAK, GALK1, GAPVD1, GBP1, GCDH, GEMIN4, GGCT, GIGYF2, GLS, GMPPA, GMPS, GNL2, GOPC, GPATCH4, GPN1, GRWD1, GSR, GTF3C1, GTF3C2, GTPBP10, GTPBP4, HADHB, HEATR1, HELLS, HELZ, HK1, HK2, HM13, HNRNPUL2, HPSE, HPX, HSDL2, IARS2, OTULIN

Column: supp_gku911_nar-02200-x-2014-File008.pdf-4-IDH1
Caption: SUPPLEMENTARY DATA
Genes (62): ELP1, EMC1, IDH3B, IMMT, IPO11, IPO4, IPO7, IPO9, IRS2, ISYNA1, ITIH2, KIF14, KIF3A, KLHL17, KNG1, KPNA1, KPNA3, KPNA6, LAS1L, LEMD2, LGALS7, LMAN1, LMF2, LUZP1, LYZ, MAK16, MAP2K7, MAPK1, MAPK3, MARK2, MAT2A, MDC1, MDN1, MMS19, MOCS3, MRPL37, MRPL38, MRPS22, MRPS27, MSH2, MSH6, MTOR, MUC19, MYLK2, MYO1D, MYO6, NAA15, NAMPT, NCAPD2, NCAPG, NCAPH, NCBP1, NCLN, NDUFA10, NDUFS1, NDUFV1, NEFL, NEURL4, NKRF, NOB1, NOC2L, NOC3L

Column: supp_gku911_nar-02200-x-2014-File008.pdf-5-NOC4L
Caption: SUPPLEMENTARY DATA
Genes (63): NOL6, NOP14, NRBP2, NSF, NSUN2, NSUN4, NUP107, NUP133, NUP155, NUP160, NUP188, NUP205, NUP88, NUP93, OGFR, OGT, OPA1, OSBPL8, OXSR1, PANK4, PAX2, PDCD11, PDCD4, PDCD6IP, PDHA1, PDHX, PDS5A, PELP1, PES1, PFAS, PLCXD2, PLG, PNN, POLD1, POLD3, POLR1C, POLR2B, POLR3A, POP1, POR, PPA2, PPM1G, PPP6R1, RBM14, RBM15, RBM28, RCC1, RFC2, RGPD3, RNF40, RNH1, RPAP1, RRM1, RRP12, RRP15, RRP1B, RTCA, S100A7, S100A8, S100A9, SAMHD1, SCAMP4, SDF4

Column: supp_gku911_nar-02200-x-2014-File008.pdf-5-SDHA
Caption: SUPPLEMENTARY DATA
Genes (66): AFG2A, FASTKD4, NDC1, RO60, SEC31A, SERPINA3, SHROOM3, SKIC3, SLC16A1, SLC22A13, SLC25A12, SLC25A13, SLC2A1, SLC3A2, SLFN11, SLTM, SMARCA5, SMARCB1, SNX2, SNX4, SNX6, SPTLC1, SRPK2, SRPRA, STAT1, STAU1, STK4, STOML2, STT3A, SUCLA2, SUCLG2, SUGP2, SURF4, SUZ12, SYCP1, SYNE1, TARS2, TBC1D10B, TBCD, TELO2, TET3, TFIP11, TGM3, THOC1, THOC2, THOC3, THOC5, TIMM44, TNKS, TNPO1, TOMM40, TOP2B, TRIP13, TSFM, TTC27, TTLL12, TUBGCP2, TUBGCP3, TXNDC5, UBE2O, UBE3C, UBTF, UMPS, UNC45A, UPF1, UQCRC1

Column: supp_gku911_nar-02200-x-2014-File008.pdf-6-UQCRC2
Caption: SUPPLEMENTARY DATA
Genes (9): USO1, USP10, USP5, UTP14A, UTP20, VPS35, VPS4A, VPS52, VPS53

Column: supp_gku911_nar-02200-x-2014-File008.pdf-6-VTN
Caption: SUPPLEMENTARY DATA
Genes (9): XAB2, XPO5, XPO7, XPOT, XRN1, YTHDC2, ZRANB1, ZSCAN29, ZW10
